Paper: PMC11461674
Gene lists read by software from the paper's tables and supplementary files (Rummagene). Names were converted to human gene symbols, whatever the organism studied; row order is not kept.

Column: 10729_2024_Article_9672.nxml-Table_2-Process_stamp_code
Genes (6): KRT7, KRT16, KRT10, KRT9, KRT3, KRT17
